Gene lists read by software from the paper's tables and supplementary files (Rummagene). Names were converted to human gene symbols, whatever the organism studied; row order is not kept.

Genes (5): BCL2, CAT, CXCL1, CXCR2, SOD1
Column: YRER_30_2447778.nxml-Table_3-Variables

Paper: PMC11703301
